Paper: PMC9163065
Source: Rummagene, which extracts columns of genes from supplementary tables. Genes are given as human symbols even where the study used another organism, and not in the table's order.

Column: 42003_2022_3509_MOESM3_ESM.xlsx-Figure_3a-Gene_Name
Caption: All Illumina Infinium MethylationEPIC array data is deposited in GEO and available under accession GSE**1**  Supplementary Data 1
Genes (802): IRAG1 KLHL2 GJB1 OR5K3 RFLNB LDLRAD4 ART4 SNX16 RASSF8 FYCO1 CLEC4A MYH4 MS4A5 OTUD4 PPIG COMMD8 TAS2R5 TMCC2 PIK3CG SMCO3 SPTSSB ACTL7A CRYM BNIPL STK31 TCF12 TRH KLHDC7B AOC3 CD8A MAGEH1 TMEM255A CMTR2 SMIM23 POU6F1 CCER1 NSUN7 MT1M UBAP1L C22orf15 TNIP3 CD160 TRAM1L1 FUT5 SIRT1 DNMT3A PPP1R36 GPR160 SV2A PARP9 ECE2 TF KCNMB3 COLEC11 PNMA8B TES CASQ2 TM4SF5 THSD4 HOXB1 ZNF507 PNLDC1 STRA6 MRTFA RPA4 LEMD2 RNPEP CABLES1 AIFM1 TMEM14A CAST PMEPA1 OAS3 KCNE5 CORT HORMAD2 DDRGK1 RMDN2 SLC9C2 WDR17 ZNF608 FOXP3 PRKACB TMEM201 DCTN1 PABIR3 MAPK9 LIN28B FAM193A ZFP90 GIMD1 ZNF611 POU2F1 ASB14 SERPINH1 ZC3H14 IL23R PAX2 ECM2 CLRN2 CCL28 KRT85 WAS TIAM2 MCMDC2 SLC15A2 TNK1 ZNF407 IFNL1 AKAP4 PPP2R5E RBMXL3 ZIC4 NCR3LG1 TEX28 CXXC1 VMO1 SLC30A5 NEXN KLHL34 DYNC1LI2 SLC7A9 OR52B6 KLHL10 MTRF1 CSPP1 METTL27 UTRN SPRYD4 DMRTB1 RNF135 TMEM91 RNF10 ADGRG7 RAB36 FGF13 SLC28A2 PIK3C3 KCTD4 EPGN MRO SLC25A24 STK24 DOCK8 KRTAP29-1 HOXC11 PAGE2 DOP1B ZNF22 CFAP70 DDR2 ZNF821 SMIM22 IGFLR1 ARHGEF39 ARMH2 UPP1 H3C7 ANGPTL3 KLHL13 TENT4B C1QL3 FRZB CCDC77 ITSN2 KIF5C AHCY ZNF750 APOC4 TAP2 MALL KRT18 PSMB6 ART3 KRTAP4-4 PGAM4 SCHIP1 HIPK1 SYCP3 P2RY12 EPB41L2 STEAP4 MEIOSIN ITPRIP ACACA BANP ARB2A ATXN10 MPL DNPEP HCLS1 CIMAP1C SLITRK3 ERMN GARIN1B EXOC3L2 RCAN3 GLIS2 HPGDS TBPL2 PIK3R1 SLC43A2 MYLK TCP10L RUNX1 PTTG2 ARMS2 SLC6A16 DGKK HIGD1B GPNMB ZNF577 LRAT TMEM182 MSX1 SRPK3 PSMD2 MYPN ABHD2 SMARCA4 LRRC73 STARD13 TDRD1 TRIML1 KLHL15 TNFSF18 MYO18A RCAN1 RPP40 PCARE HTR2C EBLN1 KCNS1 TRDMT1 DCUN1D1 TCN1 HAL MID1 CASZ1 POU2AF3 TMEM40 ATP4B GALNTL5 CCL25 KRTAP4-2 MAP3K9 RAB27A MCM9 CAMKV PTCH2 HOXD12 CTIF CROT CAPN3 CYREN PAPOLB BOLA1 CD83 GRIA3 AMPD3 SSX5 DNAH10 RGS1 FGR SPI1 IL10 PACS2 PCSK1N HLA-DPA1 CLEC7A C9orf153 SLC22A1 BATF2 GSG1 CYP19A1 GALNT1 DCAF12L2 PDE11A ARMCX4 SPATA46 INSL5 MFAP3L PANK1 NAB1 NCOA4 SLC45A4 HIF3A SYP ECE1 SVOPL TRAF3IP2 PGLYRP1 CATSPER2 IRS4 MAP2K5 ARHGAP30 ADAR DNAJC11 IL20RA TOMM20 MEPE RBMS2 EEF1AKMT1 CEACAM16 CCNL1 CUL3 NDP ANKRD34B BCL6 DHX35 HYAL1 GAB2 CD36 SUPT20HL2 ADAT2 DIAPH2 FOXE1 SLC25A31 KIR3DL2 GP6 RGS22 GPRASP3 LNPEP ASCL5 SPATA9 LDHAL6B KLHDC8A BCOR TLR8 SYNE1 MYMK CLCN4 TEX35 ABCA5 SLC20A2 MISFA DDAH1 RTL8B OMG MAB21L2 ANGPTL7 IRF6 DPPA4 SNX10 KRT38 NCS1 C1orf115 ALAD SMPX CAPN9 CUBN TAF7L PRR14L TERB1 TSSK4 HGD L3MBTL3 BCORL1 GPM6B ZAP70 THEM5 ATG4D MTFMT FHL1 PRRC2B TDRD15 BCAT1 GARNL3 DDR1 CNPY3 UTS2 GLRX2 MGA TTLL13 SACK1C BST1 AKAP12 MGARP ALX1 BPI TFDP2 DNAJC5 LPIN1 CTSK CLDN11 SORBS1 ZBTB20 MRPL52 IFT43 BIVM-ERCC5 RBPMS2 TEX13C STX1B EMP1 TFPI F12 GDNF GRXCR2 SNAPIN CARD16 ELF1 EVX1 RAPGEF2 PTAFR CABP4 SCAPER ZNRF3 SLC67A1 PRSS41 FOXE3 DMP1 SPATA13 KRT31 GPRC5B APOA5 ANKRD53 STRA8 ZFYVE1 INAVA KCNJ13 CHST10 PTPN3 FDX1 ZNF599 BLCAP TFG ME3 GPR15 PDE6B NPBWR2 YTHDC1 MYH2 ZFP42 NRCAM GRAMD1C STAP2 CARD8 SPAAR TRIM34 PYGO1 SLCO4C1 TP63 NLRC5 C1orf198 YIPF4 EDA TESMIN AGMAT FGF11 FTCD UBE3A LTA NEDD4L SRD5A3 BCLAF3 CERKL ASB4 LRCH2 RAB4A FAM177A1 CIMAP3 DUSP21 SEPTIN1 KRTAP9-1 SORBS3 ZGLP1 LRRC7 OR5H2 GASK1B TRIM29 PARD6G TMPRSS12 TAOK3 ADA2 IGSF10 GCLC SEMA4A TNFAIP8 SYNE2 RGMA BTLA DPEP2 PLAGL1 ACSF3 ICA1L SCN2B CENPI UTP14C SLC17A2 XPR1 ADCK1 SOSTDC1 SLC6A15 PTGR1 PPP1R9A MPP7 GPR75 TRPC5OS NIBAN3 HIC1 SINHCAF ATXN7 HFE BANK1 HSH2D PSMA8 RNF19A TBC1D1 C1orf226 GRID2IP AGR3 BSCL2 MAGED1 LEPR CCDC62 C12orf76 EVI2A KCNAB1 CYP27C1 CSRP1 PDE3A DSG2 PSMB5 GPX3 ARHGEF4 ARMCX2 TEX11 PLAAT5 CEP57L1 DACT3 CLDN18 ITFG2 ARSB ARMC9 CAPNS2 IL12RB1 UNC5C PDE4C SERPINB6 EVL VXN IHO1 RAB41 KCNV2 RAB9B CREM SYTL3 SMIM18 SYTL5 SH2D3C SLMAP DCAF12L1 SLC2A12 URI1 CCAR1 C2orf69 TRIM36 GPR161 DNAH8 PPARG UNC5CL ATP8A2 MACROH2A1 GCM1 PTX3 AMY2B KLF17 SUPT20HL1 OSBPL6 ARPC3 PYGM RHOH TOPAZ1 PMFBP1 KRTAP9-9 TLE3 RPS6KA6 ACTRT2 DPM2 ATAT1 RFX3 AOAH ING4 MED11 SPATA6L PLSCR2 FAM8A1 ANKRD6 PGGHG RAD52 PSMB8 NEBL PIK3CB ADCY7 TAGAP GPRASP1 GPR101 RASGRP3 RAPGEF1 OR7C1 RASGRP4 CUL4B SLC6A13 FGD4 SSRP1 C2orf92 LAGE3 SLITRK1 CEP85L CMKLR2 SMIM43 PHC3 COL4A6 SPATA22 CCDC9B NBL1 TMEM102 TNFRSF1A LYG2 UBE2E1 TGM4 EPB41L4B SMIM21 PCYT1B CLIP4 ARHGAP39 PAGE2B ZNF714 SLC49A3 CIMAP1B TDRD12 PODNL1 P2RY6 ZNF267 ERAP1 ADAP1 GAB3 ATOH7 DDI2 ACOT2 NEIL3 CDH3 HTRA4 CRIPTO ZNF280D STK11 TEX101 ARPP19 PGBD3 DGKZ SLC6A9 MTARC1 MAP7D2 SLC43A3 TRIP12 NEDD1 SIM1 ZNF185 TMEM86B PHLDB2 CCDC141 GRB10 CLDN34 CTXN3 SYNPO ASB5 PATL2 CLEC4C IL5 TM4SF4 MAP3K2 RAD51B DIXDC1 BEX1 ACSL5 DHX9 BTN1A1 ANK2 MMP23B PDE1A ULK2 ELF5 PNMA5 GPR176 KCNH2 TCEAL7 GPR119 SMAP1 ZNHIT2 RENBP SAMD4A GAPVD1 CD14 FAM219B SH3KBP1 NRF1 TMEM212 TMCC1 XXYLT1 OSGIN2 ABHD4 CHST3 SLC9A9 KRT12 TP53I3 VEPH1 PPP1R2C HRH1 CHCHD3 SLC25A52 CSRNP2 ZRANB1 NT5M TLR10 ZNF385A CDYL CFAP44 FAM3D SLC8A1 ANGPTL6 GALNTL6 PMCH CXCR6 PRAG1 KAT14 TACC2 HMOX2 ST3GAL5 AGR2 CRYBA4 ATXN3L JTB SPACDR RS1 PRKCH NUDC GLO1 UGT1A9 ATP6V0E2 MAD2L1BP CXCR3 COMT PIK3C2B FBXO8 RIOK1 ACSL1 PARP15 CLINT1 ERP27 DKC1 ETFBKMT ESX1 MAFF MYH1 ZSCAN25 ADAD1 CMTM1 PRR18 SLITRK5 EPHX1 GJA8 PRR23A SHMT1 TPD52 H2BW1 KATNA1 ATP1A4 PSMD1 ARHGAP35 SLC28A3 ZNF776 NFIL3 XAF1 KRTAP3-2 QRICH2 CYP26C1 ATP5PO ARHGEF7 REDIC1 PTK2B KRT19 FHL2 FAM177B TKTL2 ACVR1B ADCY10 KIDINS220 LTF CLDN24 C14orf93 LGALS2 DCAF8L2 TRPV1 CT83 MGAT1 CDR2L BICRAL SLC17A3 LIFR WRAP73 DAZL PPP5C

Column: 42003_2022_3509_MOESM3_ESM.xlsx-Figure_3b-Gene_Name
Caption: All Illumina Infinium MethylationEPIC array data is deposited in GEO and available under accession GSE**1**  Supplementary Data 1
Genes (84): EDA TMEM255A ARMCX2 PAGE2 DUSP21 RS1 IRS4 MAGEH1 PPP1R2C RENBP KLHL15 DCAF12L2 GRIA3 RTL8B SYP TEX13C LAGE3 GPRASP3 CLCN4 TEX28 KLHL13 HTR2C SUPT20HL1 SH3KBP1 CT83 BCORL1 GPRASP1 DCAF12L1 PGAM4 MAGED1 PNMA5 RPA4 AKAP4 SUPT20HL2 CUL4B DIAPH2 GPR119 ATXN3L COL4A6 PAGE2B TLR8 ARMCX4 MID1 H2BW1 KLHL34 MAP7D2 BCLAF3 FOXP3 KCNE5 LRCH2 RBMXL3 DCAF8L2 RAB9B GJB1 FGF13 RPS6KA6 TCEAL7 PABIR3 TRPC5OS FHL1 CENPI GPR101 ESX1 SSX5 BCOR NDP TEX11 SRPK3 DGKK TAF7L SYTL5 ZNF185 AIFM1 SMPX PCYT1B GAB3 CLDN34 WAS RAB41 GPM6B DKC1 BEX1 CXCR3 PCSK1N
